Paper: PMC3133887
Source: Rummagene, which extracts columns of genes from supplementary tables. Genes are given as human symbols even where the study used another organism, and not in the table's order.

Column: ijbsv07p0792.nxml--Gene
Caption: (Table **2**)  Start and stop codons of the A. dohrni, T. dimidiata and V. hoffmanni mitogenomesV. hoffmanniATCATGATAGTG
Genes (11): MT-ATP6, MT-ATP8, MT-CO1, MT-CO2, MT-CO3, MT-ND1, MT-ND2, MT-ND3, MT-ND4, MT-ND5, MT-ND6
